Source: Rummagene, which extracts columns of genes from supplementary tables. Genes are given as human symbols even where the study used another organism, and not in the table's order.

Genes (58): ABHD5 ACACA ADIPOQ ADRB2 AKT1 AKT2 APOE AQP7 ARNT CCL2 CD36 CD81 CIDEC CPT1A DGAT1 DUSP1 FABP4 FABP5 FASN GAPDH GLUL HIF1A HIF3A HK1 HSD11B1 IFNA1 IRS1 IRS2 JAK2 LEP LIPE LOX LPL LRP10 NR3C1 OCLN PDHA1 PDK1 PDK4 PER1 PGK1 PIK3CA PLIN1 PLIN2 PPARG PPARGC1A PPIA PRKAA1 RAB18 SCARB1 SIRT1 SLC2A4 SOCS1 SRD5A1 SREBF1 UCP2 VEGFA VLDLR
Column: CEN-90-440-s001.docx-1-Target
Caption: history and physical examination/observations to identify coexisting medical illnesses or other contraindications (Supporting Information **S1**)  Click here for additional data file

Paper: PMC6446809
